Paper: PMC3278837
Gene lists read by software from the paper's tables and supplementary files (Rummagene). Names were converted to human gene symbols, whatever the organism studied; row order is not kept.

Column: 1471-2105-12-S13-S20-S4.xls-Depression-Gene_Symbol
Caption: and P values of corresponding probes are listed in Additional file 2, 3, and **4**  Additional file 4Abnormally expressed genes and corresponding probe IDs and P values in t-tests for major depression  Click here for file
Genes (43): ACTL6B, ADORA2A, ANGPT1, BTD, CCIN, CHGA, COL17A1, DEFA1, DEFA1B, DEFA3, DESI1, DYRK2, EBP, ENSA, FLT3, GIP, GLE1, GPR4, GRM8, IGF1, IGFBP2, LECT2, LILRA4, LLGL1, LMNB2, MUSK, NF1, NMU, OGG1, PEX11A, PRKN, RAC3, RNASEH2B, SLA, SLC10A2, SLC12A4, SRRT, ST6GALNAC2, STAT5B, STK17A, TNPO2, TULP2, UBE2B

Column: 1471-2105-12-S13-S20-S7.xls-QQ_PPI_centrality-Gene_Symbol
Caption: ranks of centrality were calculated by various algorithms and are listed in Additional file **7**  Additional file 7Centrality analysis of abnormally expressed genes in QQPPI network  Click here for file
Genes (273): ACKR1, ACTB, ACTL6B, ACTR1A, ADORA2A, AKAP1, AMPH, ANGPT1, ANKRD6, ANXA5, AP4M1, APC2, APLP1, APP, ARF3, ARFIP1, ARHGAP33, ARHGDIA, ARHGEF1, ARHGEF2, ARL8B, ARMC6, ATP1B1, ATP2B2, ATXN2L, BAK1, BEX1, BMERB1, BMP1, BRMS1, BSCL2, BTF3, CA11, CABP1, CACNA1D, CACNG3, CAD, CALCOCO1, CAMK2N1, CBFA2T3, CCDC92, CCIN, CCNG1, CCS, CD59, CDK10, CDK18, CDT1, CEACAM5, CHD2, CHGA, CLSTN1, COL17A1, COL9A2, CREM, CRKL, CRYAA, DCTN5, DDIT3, DEFA1, DEFA1B, DEFA3, DGKG, DGKZ, DHX29, DLGAP2, DMTN, DNAJC11, DNM1, DNM3, DOCK2, DPYSL2, DSTYK, DYRK2, E2F5, EHD3, EIF4G1, ELAVL4, ENC1, ENSA, EPB41L1, EPB41L3, F12, FAAH, FAM13C, FAM32A, FAU, FES, FGF9, FLT3, FOS, FSCN1, GABARAP, GABBR1, GABBR2, GAP43, GCM1, GFAP, GIP, GIT2, GLE1, GLUL, GNAI2, GNAT1, GNB1, GNG3, GPR143, GPSM2, GRM8, GSPT1, GYG2, H1-0, HPCA, HRAS, HSPA4, HYOU1, IGF1, IGFBP2, INA, ING3, IRS2, ITM2C, JUNB, KCNAB2, KCNJ4, KCNV2, KIF17, KIF1B, KIF5C, KRT7, LLGL1, LMNB2, LMO3, LMTK2, LPL, LRRFIP1, MAG, MAP2K3, MAPRE3, MARK3, MAST3, MAZ, MBP, MCAT, MEF2C, MRPS12, MUSK, MXI1, MYCBP, MYCBP2, NAGPA, NBL1, NCALD, NCAM1, NCDN, NDUFA6, NECAB2, NELL2, NF1, NFRKB, NOS1, NRGN, NT5C2, NUAK1, OGG1, PABPC4, PAK3, PARVB, PCDH9, PEA15, PEX11A, PFKFB3, PFN2, PHACTR4, PI4KB, PIK3CD, PIP5K1C, PJA2, PLP1, PNMA2, POU3F2, PPP3CA, PRKAR1B, PRKN, PTPRD, PTPRN, PTPRO, RAC3, RAD54L2, RASSF9, RCAN2, REN, RGS12, RGS4, RNF216, RPH3A, RPL10A, RPL17, RPL18, RPL21, RPL22, RPP14, RPS15A, RPS27A, RPS5, RSRC2, RTN1, RTN3, SAT1, SCNN1A, SCRN1, SDC3, SEC24C, SEMA7A, SERPINI1, SH3BP5, SH3GL2, SKP1, SLA, SLC12A4, SLC1A3, SLC9A6, SMARCC2, SNAP25, SNCB, SRRT, ST6GALNAC2, STAT5B, STIP1, STMN2, STX1A, STXBP1, SYK, SYT1, TCEAL2, THY1, TIE1, TM7SF2, TNNI3, TNPO2, TOP3A, TRIM2, TRIM31, TRIP13, TRPV6, TSC2, TSC22D1, TSPAN7, TSPYL4, TTLL5, TUBB2A, TUBB2B, TULP2, TYK2, UBB, UBC, UBE2B, UCHL1, UCP3, UPF2, USP11, USP2, VAMP2, VARS1, VPS13D, VSNL1, WIPF2, WRN, WWP1, YJU2B, ZBTB43, ZFPL1, ZNF365

Column: 1471-2105-12-S13-S20.nxml--Gene_symbol
Caption: Many of these genes encode members of important protein complexes as summarised in Table **6**  Cliques in the PPI network constructed by highly expressed genes in disease and control samplesAPPACTBYWHAZUBC*SPTAN1
Genes (20): ACTB, APP, CRKL, DNM1, FOS, GNAI2, HRAS, HSPA4, IRS2, MARK3, PRKN, RPS27A, SAT1, SMARCC2, SYK, TSC2, TUBB2A, UBB, UBC, UCHL1

Column: 1471-2105-12-S13-S20.nxml--Gene_Symbol
Genes (21): ADORA2A, APP, CRYAA, EPB41L1, GABARAP, GABBR1, GABBR2, GLUL, GPR143, GRM8, IGF1, NOS1, PRKAR1B, PRKN, SLC12A5, SLC1A3, SNCB, STX1A, STXBP1, SYNGR3, UCHL1

Column: 1471-2105-12-S13-S20-S11.xls-Compared_with_known_DB-Gene_Symbol
Caption: summarized in Table 4. For schizophrenia, bipolar disorder, and major depression, there were only **11**  Additional file 11Comparison of disease genes listed in Phenopedia, HGMD, and GWAS  Click here for file
Genes (1680): AADAC, AANAT, AARD, ABAT, ABCA1, ABCA13, ABCA2, ABCA7, ABCB1, ABCC1, ABI3BP, ABLIM1, ACACA, ACACB, ACAP2, ACE, ACHE, ACKR1, ACLY, ACSL4, ACSL6, ACSM1, ACTB, ACTL6B, ACTN2, ACTR1A, ACVR1B, ADA, ADAD1, ADAM15, ADAM22, ADAM28, ADAM7, ADAM8, ADAMTS3, ADAMTS4, ADAMTSL3, ADCY1, ADCY2, ADCY3, ADCY8, ADCY9, ADCYAP1, ADCYAP1R1, ADGRA3, ADGRV1, ADH1B, ADH1C, ADH5, ADIPOQ, ADK, ADM, ADORA1, ADORA2A, ADORA2B, ADORA3, ADRA1A, ADRA1B, ADRA1D, ADRA2A, ADRA2C, ADRB1, ADRB2, ADRB3, ADSS2, AGBL1, AGMAT, AGT, AGTR1, AGTR2, AHCY, AHI1, AJAP1, AKAP1, AKAP9, AKR1D1, AKT1, AKT2, AKTIP, ALAD, ALDH1A1, ALDH1A2, ALDH1A3, ALDH2, ALDH3A1, ALDH3B1, ALDH5A1, ALDH9A1, ALK, ALOX12, AMPH, AMT, ANGPT1, ANK3, ANKK1, ANKRD6, ANXA1, ANXA5, AOPEP, AP3B1, AP3B2, AP3D1, AP3M1, AP3M2, AP4M1, APAF1, APBA2, APC2, APLP1, APOA5, APOB, APOC3, APOD, APOE, APOL1, APOL2, APOL4, APOL5, APOL6, APP, AQP4, AR, ARF3, ARFIP1, ARHGAP18, ARHGAP33, ARHGAP35, ARHGAP4, ARHGDIA, ARHGEF1, ARHGEF10, ARHGEF2, ARID4B, ARL8B, ARMC6, ARRB2, ARVCF, ASAH1, ASCL1, ASIC1, ASPM, ASTN1, ASTN2, ATF2, ATF4, ATF5, ATF7IP2, ATM, ATN1, ATP10A, ATP13A4, ATP1A1, ATP1A2, ATP1A3, ATP1B1, ATP2A2, ATP2B2, ATP9A, ATXN1, ATXN2L, ATXN3, AUTS2, AVP, AVPR1A, AVPR1B, AVPR2, AXIN2, B3GALT5, B3GAT1, B3GAT2, BAG3, BAK1, BAP1, BCAN, BCHE, BCL2, BCL9, BCR, BDH1, BDKRB1, BDKRB2, BDNF, BEX1, BEX4, BHLHE40, BHLHE41, BICC1, BIK, BLOC1S5, BMAL1, BMAL2, BMERB1, BMP1, BMP6, BMP7, BNIP3L, BRD1, BRMS1, BSCL2, BSN, BTBD16, BTD, BTF3, BTN2A2, BTN3A1, BTN3A2, C1QTNF3, C1orf115, C2CD2, CA11, CABIN1, CABP1, CACNA1B, CACNA1C, CACNA1D, CACNA2D1, CACNG2, CACNG3, CACNG5, CAD, CALCA, CALCB, CALCOCO1, CALM1, CALY, CAMK1, CAMK2A, CAMK2B, CAMK2G, CAMK2N1, CAMKK2, CAMKV, CAMTA1, CAPN10, CAPN6, CARTPT, CASK, CBFA2T3, CBS, CCDC25, CCDC50, CCDC60, CCDC91, CCDC92, CCIN, CCK, CCKAR, CCKBR, CCL2, CCNG1, CCR3, CCR5, CCS, CD14, CD3E, CD48, CD59, CDC25A, CDC25B, CDC42SE2, CDH12, CDH13, CDH17, CDH18, CDK10, CDK18, CDKN2A, CDKN2B, CDT1, CEACAM5, CEACAM6, CELSR1, CENPC, CEP164, CERKL, CGNL1, CHAT, CHD2, CHGA, CHGB, CHI3L1, CHL1, CHMP1B, CHRFAM7A, CHRM1, CHRM2, CHRM3, CHRM4, CHRM5, CHRNA1, CHRNA10, CHRNA2, CHRNA3, CHRNA4, CHRNA5, CHRNA6, CHRNA7, CHRNA9, CHRNB1, CHRNB2, CHRNB3, CHRNB4, CHRND, CHRNE, CHRNG, CHST1, CHST10, CHST2, CHST8, CIT, CLASP2, CLCN4, CLDN16, CLDN5, CLDND1, CLEC1B, CLINT1, CLOCK, CLSTN1, CLSTN2, CLU, CMTM8, CMYA5, CNP, CNR1, CNR2, CNTF, CNTFR, CNTN1, CNTN2, CNTN3, CNTN4, CNTN5, CNTN6, CNTNAP1, CNTNAP2, CNTNAP5, COL17A1, COL7A1, COL9A2, COLEC12, COMT, CORT, CPLX1, CPLX2, CPM, CPN2, CPNE6, CPS1, CREB1, CREB3, CREBBP, CREM, CRH, CRHBP, CRHR1, CRHR2, CRIPT, CRKL, CRP, CRY1, CRY2, CRYAA, CSF2RA, CSF2RB, CSNK1D, CSNK1E, CSNK2A1, CSPG5, CTLA4, CTNNA2, CTNND2, CTSD, CTXN3, CUX2, CX3CR1, CYBA, CYFIP1, CYP17A1, CYP1A2, CYP26A1, CYP26B1, CYP26C1, CYP2C19, CYP2C9, CYP2D6, CYP3A4, CYP3A5, CYP3A7, CYP46A1, DAG1, DAO, DAOA, DBH, DBI, DBP, DCBLD2, DCDC2, DCTN5, DDAH1, DDC, DDIT3, DDR1, DDX21, DEFA1, DEFA1B, DEFA3, DENND4B, DESI1, DGCR2, DGCR6, DGKG, DGKH, DGKI, DGKZ, DHFR, DHX29, DIO2, DIPK1A, DISC1, DKK1, DKK2, DKK4, DLG1, DLG2, DLG3, DLG4, DLGAP1, DLGAP2, DLGAP4, DLX1, DLX2, DMPK, DMTF1, DMTN, DNAJC11, DNM1, DNM3, DNMT3B, DOC2A, DOCK2, DOCK9, DOK5, DOLK, DPP10, DPY19L3, DPY19L4, DPYSL2, DRD1, DRD2, DRD3, DRD4, DRD5, DRP2, DSCAM, DSTYK, DTNBP1, DUSP6, DVL2, DYM, DYNLT2B, DYRK2, E2F5, EBF2, EBP, EFNB2, EGF, EGFR, EGR1, EGR2, EGR3, EGR4, EHD3, EHF, EHMT1, EHMT2, EIF3D, EIF3F, EIF4G1, EIF4H, ELAVL4, ELP3, EMX2, EN1, ENC1, ENO2, ENPP1, ENSA, ENTPD4, EPB41L1, EPB41L3, EPHA6, EPHB1, EPHX2, ERBB3, ERBB4, ERC2, ESCO2, ESR1, ESR2, ESS2, F12, FAAH, FABP3, FABP5, FABP7, FAH, FAM110B, FAM135A, FAM13C, FAM216A, FAM32A, FAM43A, FASN, FAT1, FAT4, FAU, FBN1, FBP1, FBXO16, FBXO38, FBXO45, FCRL3, FES, FEZ1, FGF1, FGF2, FGF9, FGFR1, FGFR2, FHOD3, FIGN, FKBP5, FLNB, FLT3, FMO3, FMR1, FN1, FNIP1, FOS, FOXP2, FRK, FSCN1, FSTL1, FTO, FXN, FXR1, FXYD6, FYN, FYTTD1, FZD2, FZD3, FZD9, GABARAP, GABBR1, GABBR2, GABRA1, GABRA2, GABRA3, GABRA4, GABRA5, GABRA6, GABRB1, GABRB2, GABRB3, GABRD, GABRE, GABRG1, GABRG2, GABRG3, GABRP, GABRQ, GABRR1, GABRR2, GABRR3, GAD1, GAD2, GADD45A, GAL, GALE, GALR1, GALR2, GALR3, GAP43, GAS2L1, GCLC, GCLM, GCM1, GDF2, GDNF, GFAP, GFRA1, GFRA2, GFRA3, GH1, GHRH, GHRHR, GHRL, GIP, GIT2, GJA1, GJA8, GLDC, GLE1, GLI2, GLO1, GLRA1, GLRA2, GLRA3, GLRB, GLS, GLS2, GLUD1, GLUD2, GLUL, GMFB, GMPS, GNAI2, GNAL, GNAS, GNAT1, GNB1, GNB1L, GNB3, GNG3, GNL3, GNPAT, GNRH1, GNRH2, GNRHR, GPC1, GPHN, GPM6A, GPR137B, GPR143, GPR4, GPR50, GPR78, GPSM2, GPX1, GPX3, GRIA1, GRIA2, GRIA3, GRIA4, GRID1, GRIK1, GRIK2, GRIK3, GRIK4, GRIK5, GRIN1, GRIN2A, GRIN2B, GRIN2C, GRIN2D, GRIN3A, GRIN3B, GRIP1, GRK3, GRM1, GRM2, GRM3, GRM4, GRM5, GRM6, GRM7, GRM8, GRP, GRPR, GSK3A, GSK3B, GSPT1, GSS, GSTA1, GSTM1, GSTO1, GSTP1, GSTT1, GSTT2, GSTZ1, GULP1, GYG2, GYS2, H1-0, H2AC11, H2BC11, HAPLN1, HAPLN2, HAPLN3, HAPLN4, HAPSTR1, HCAR2, HCRT, HCRTR1, HCRTR2, HDAC10, HDAC3, HDAC4, HDAC9, HDC, HES1, HINT1, HIPK3, HJV, HLA-A, HLA-B, HLA-C, HLA-DQA1, HLA-DQB1, HLA-DRB1, HMGCS2, HMGXB4, HNMT, HOMER1, HOMER2, HOMER3, HOXA1, HP, HPCA, HRAS, HRH1, HRH2, HRH3, HRH4, HS3ST2, HSD11B1, HSD11B2, HSP90B1, HSPA1A, HSPA1B, HSPA1L, HSPA4, HSPA5, HSPG2, HTR1A, HTR1B, HTR1D, HTR1E, HTR1F, HTR2A, HTR2B, HTR2C, HTR3A, HTR3B, HTR3C, HTR3D, HTR3E, HTR4, HTR5A, HTR6, HTR7, HTRA1, HTT, HYOU1, ICAM1, IDI1, IFNG, IFNLR1, IFT54, IFT88, IGF1, IGF1R, IGFBP2, IGFBP3, IKBKE, IL10, IL10RA, IL11, IL12A, IL12B, IL18, IL18BP, IL18RAP, IL19, IL1A, IL1B, IL1R1, IL1RAPL1, IL1RN, IL2, IL20, IL23R, IL24, IL2RB, IL3, IL3RA, IL4, IL4R, IL5, IL6, IL6R, IL9, IMMP2L, IMPA2, IMPDH2, INA, ING3, INHBA, INPP1, INPP4B, INPP5B, INPP5F, INSIG1, INSIG2, IPO5, IRGC, IRS1, IRS2, IRS4, ITGA3, ITGB1, ITIH1, ITIH4, ITM2C, JAG2, JAM3, JARID2, JUNB, KALRN, KCNAB2, KCNE1, KCNE2, KCNH1, KCNH2, KCNH5, KCNJ10, KCNJ4, KCNJ6, KCNK2, KCNMA1, KCNN3, KCNQ3, KCNQ5, KCNV2, KCTD12, KDSR, KIAA0930, KIF13A, KIF17, KIF1B, KIF2A, KIF5C, KIT, KLF5, KLHDC1, KLK8, KMO, KNG1, KPNA3, KREMEN1, KRT7, L1CAM, LAMB2, LAMP3, LECT2, LEF1, LEP, LEPR, LGI1, LHCGR, LHPP, LIF, LILRA4, LIPF, LLGL1, LMLN, LMNB2, LMO3, LMOD1, LMOD2, LMOD3, LMTK2, LMX1A, LMX1B, LPL, LRRC15, LRRFIP1, LRRIQ3, LRRTM1, LSG1, LTA, LYN, M1AP, MAB21L1, MAG, MAGEL2, MAGI1, MAGI2, MAOA, MAOB, MAP1A, MAP1B, MAP2K3, MAP4, MAP6, MAPK14, MAPKAPK3, MAPRE3, MAPT, MARK3, MAST3, MAZ, MB21D2, MBP, MC2R, MC3R, MC5R, MCAT, MCHR1, MCHR2, MCTP1, MCTP2, MDGA1, ME1, MECP2, MED12, MED15, MEF2C, MEGF10, MEIS2, MELTF, MET, MGLL, MICAL2, MICB, MINDY2, MITF, MLC1, MLEC, MLLT11, MMP23B, MMP3, MMP9, MOG, MPO, MPPE1, MPZL1, MRPS12, MSRA, MST1R, MT-ATP6, MT-CYB, MT-ND1, MT-ND2, MT-ND3, MT-ND4L, MT-ND5, MT-ND6, MTARC2, MTHFD1, MTHFR, MTNR1A, MTNR1B, MTR, MTRR, MUC4, MUSK, MXI1, MYCBP, MYCBP2, MYH9, MYLIP, MYO18B, MYO5B, MYO9B, MYT1L, NAA25, NAGPA, NALCN, NALF1, NAP1L2, NAP1L3, NAPG, NBEA, NBEAL2, NBL1, NCALD, NCAM1, NCAM2, NCAN, NCBP2, NCDN, NCKAP5, NCOA7, NCOR2, NDE1, NDEL1, NDRG2, NDST3, NDUFA6, NDUFAB1, NDUFV2, NECAB2, NEFH, NEFM, NEK4, NELFCD, NELL2, NET1, NEUROD1, NEUROD2, NEUROD4, NEUROG1, NF1, NFATC2, NFIL3, NFIX, NFKB1, NFKBIL1, NFRKB, NGF, NGFR, NIPA1, NLGN1, NLGN2, NLGN4X, NMU, NOD2, NOS1, NOS1AP, NOS2, NOS3, NOTCH1, NOTCH2, NOTCH3, NOTCH4, NOVA1, NPAS2, NPAS3, NPPA, NPPB, NPPC, NPR1, NPR2, NPR3, NPTN, NPY, NPY2R, NPY5R, NQO1, NQO2, NR1D1, NR2E1, NR2F2, NR3C1, NR3C2, NR4A1, NR4A2, NR4A3, NRAP, NRCAM, NRG1, NRG2, NRG3, NRGN, NRN1, NRP1, NRXN1, NRXN2, NRXN3, NSF, NSMCE2, NSUN4, NT5C1B, NT5C2, NT5E, NTAN1, NTF3, NTF4, NTNG1, NTRK1, NTRK2, NTRK3, NTS, NTSR1, NTSR2, NUAK1, NUBPL, NUDT6, NUGGC, NUMBL, NXN, OAZ2, ODC1, OGG1, OLIG2, OLIG3, OLR1, OPA1, OPCML, OPRD1, OPRK1, OPRM1, OR1E1, ORM1, OS9, OSM, OTX1, OTX2, OXA1L, OXT, OXTR, P2RX4, P2RX7, PABPC4, PADI2, PADI4, PAFAH1B1, PAH, PAICS, PAK2, PAK3, PALB2, PAPLN, PARVB, PAWR, PBK, PBRM1, PCDH12, PCDH9, PCDHA1, PCDHA3, PCDHB11, PCK1, PCLO, PCM1, PCNT, PCYT1A, PDE10A, PDE11A, PDE2A, PDE4B, PDE4D, PDE7B, PDE9A, PDGFB, PDGFRB, PDLIM5, PDPR, PDXK, PDYN, PEA15, PEMT, PENK, PER1, PER2, PER3, PEX11A, PFKFB3, PFN2, PGBD1, PGLYRP1, PGP, PHACTR4, PHF8, PHGDH, PHOX2B, PI4K2B, PI4KA, PI4KB, PICK1, PIK3C2G, PIK3C3, PIK3CA, PIK3CB, PIK3CD, PIK3CG, PIP4K2A, PIP5K1B, PIP5K1C, PITX3, PJA2, PKIA, PLA2G1B, PLA2G2A, PLA2G2D, PLA2G4A, PLA2G4B, PLA2G4C, PLA2G4D, PLA2G6, PLA2G7, PLAA, PLAGL2, PLCB4, PLCD1, PLCD4, PLCE1, PLCG1, PLCG2, PLD1, PLD2, PLP1, PLXNA2, PLXNB1, PMCH, PNMA2, PNMT, PNOC, PNPLA8, PNPO, POFUT2, POLG, POM121L2, POMC, POMGNT2, PON1, POU3F2, PPARD, PPARG, PPARGC1A, PPP1R1B, PPP1R2, PPP2R2A, PPP2R2B, PPP2R2C, PPP3CA, PPP3CC, PPP3R1, PPP3R2, PPT1, PRDM2, PREB, PREP, PRKAA1, PRKAA2, PRKAB1, PRKACG, PRKAG1, PRKAG2, PRKAG3, PRKAR1B, PRKAR2A, PRKAR2B, PRKCA, PRKCG, PRKCH, PRKN, PRL, PRLR, PRNP, PRODH, PROKR2, PRSS16, PSAP, PSEN1, PSMB4, PSMD9, PSRC1, PTBP2, PTGDS, PTGER4, PTGFRN, PTGS1, PTGS2, PTK2, PTK2B, PTN, PTPN22, PTPRD, PTPRG, PTPRN, PTPRN2, PTPRO, PTPRU, PTPRZ1, PYY, QDPR, QKI, RAB2A, RAC3, RAD54L2, RANBP1, RAP2C, RAPGEF4, RAPGEF6, RARA, RARB, RARG, RASD2, RASGRP1, RASSF9, RBFOX1, RCAN1, RCAN2, RELN, REN, RET, RFX4, RGMA, RGS10, RGS12, RGS16, RGS2, RGS4, RGS5, RGS8, RGS9, RHCG, RHD, RIMS1, RIN2, RIT2, RNASEH2B, RNF144A, RNF216, RNPEPL1, ROBO1, ROBO2, ROCK1, ROR1, RORA, RORB, RPA1, RPGRIP1L, RPH3A, RPL10A, RPL17, RPL18, RPL21, RPL22, RPP14, RPS15A, RPS27A, RPS5, RSRC1, RSRC2, RTN1, RTN3, RTN4, RTN4R, RUBCN, RUNX1, RXRA, RXRB, RXRG, S100A10, S100B, SAT1, SBNO2, SCAP, SCARA3, SCARA5, SCGB1A1, SCN1A, SCN3B, SCN8A, SCNN1A, SCRG1, SCRN1, SCT, SDC2, SDC3, SDK1, SEC24C, SELE, SELENBP1, SEMA3A, SEMA3B, SEMA3D, SEMA6C, SEMA7A, SERPINA1, SERPINA6, SERPINE1, SERPINI1, SETD2, SGCE, SGIP1, SH3BP5, SH3GL2, SHANK3, SHBG, SHISA5, SHMT1, SHMT2, SIGMAR1, SIM1, SIRT1, SIRT5, SKP1, SLA, SLC10A2, SLC12A2, SLC12A4, SLC12A5, SLC12A6, SLC17A1, SLC17A3, SLC17A6, SLC17A7, SLC18A1, SLC18A2, SLC1A1, SLC1A2, SLC1A3, SLC1A4, SLC1A5, SLC1A6, SLC1A7, SLC22A23, SLC22A4, SLC22A6, SLC24A5, SLC25A12, SLC25A14, SLC25A27, SLC26A6, SLC26A9, SLC28A1, SLC28A2, SLC29A1, SLC29A2, SLC29A3, SLC29A4, SLC35B4, SLC38A1, SLC39A3, SLC5A4, SLC6A1, SLC6A11, SLC6A12, SLC6A13, SLC6A2, SLC6A3, SLC6A4, SLC6A5, SLC6A9, SLC7A4, SLC9A6, SLCO3A1, SLCO6A1, SLFN12L, SLIT3, SLITRK2, SLTM, SMARCA2, SMARCC1, SMARCC2, SMCO1, SMG6, SMPD1, SNAP23, SNAP25, SNAP29, SNAP91, SNCB, SOD1, SOD2, SORCS2, SOX10, SOX5, SP4, SP8, SPARCL1, SPR, SPRY4, SPTLC3, SRC, SRD5A1, SRD5A2, SREBF1, SREBF2, SRR, SRRT, SST, SSTR1, SSTR2, SSTR3, SSTR4, SSTR5, ST3GAL1, ST6GAL2, ST6GALNAC2, ST6GALNAC3, ST7, ST8SIA2, ST8SIA4, STAB1, STAT3, STAT5B, STIP1, STK17A, STK24, STMN1, STMN2, STMN4, STX1A, STX7, STXBP1, SULT4A1, SULT6B1, SV2B, SYK, SYN1, SYN2, SYN3, SYNE1, SYNGAP1, SYNGR1, SYNGR3, SYNJ1, SYNM, SYT1, SYT11, SYT4, TAAR6, TAC1, TAC3, TACR1, TACR2, TACR3, TAF3, TAP1, TAP2, TAPBP, TBP, TBX1, TBX21, TCEAL2, TCF4, TCF7L1, TCF7L2, TCP1, TDO2, TDRD9, TF, TFAP2B, TFCP2, TFIP11, TFRC, TGFB1, TGFBR2, TGIF1, TGM2, TGOLN2, TH, THOC1, THSD7A, THY1, TIE1, TIMELESS, TIMP3, TLR9, TM4SF19, TM7SF2, TMEM212, TMEM243, TMEM44, TNF, TNFRSF1A, TNFRSF1B, TNIK, TNK2, TNNI3, TNNI3K, TNPO2, TNR, TNXB, TOM1, TOP3A, TP53, TPH1, TPH2, TPP1, TRAF1, TRDN, TRH, TRHR, TRIB3, TRIM2, TRIM31, TRIM35, TRIP13, TRMT2A, TRPM2, TRPV6, TSBP1, TSC2, TSC22D1, TSC22D2, TSNAX, TSPAN7, TSPAN8, TSPYL4, TTLL5, TTN, TTR, TUBA1A, TUBA8, TUBB2A, TUBB2B, TULP2, TXNDC5, TYK2, UBB, UBC, UBE2B, UBE3A, UBE3C, UBXN7, UCHL1, UCN, UCN2, UCN3, UCP2, UCP3, UFD1, UGDH, UGT1A1, UGT1A4, UHMK1, UNC5C, UPF2, USP11, USP2, USP4, USP46, UST, UTRN, VAMP2, VAMP3, VAMP7, VAPA, VARS1, VDR, VEGFA, VGF, VIP, VIPR1, VIPR2, VLDLR, VPS13A, VPS13D, VPS33B, VRK2, VSNL1, VWA8, VWF, WDR53, WFS1, WHRN, WIF1, WIPF2, WNT2, WNT2B, WNT7A, WRN, WWC1, WWP1, XBP1, XK, XKR4, XRCC1, XRCC4, XXYLT1, YJU2B, YWHAE, YWHAH, ZBED4, ZBTB20, ZBTB43, ZDHHC1, ZDHHC19, ZDHHC8, ZEB2, ZFAND6, ZFAT, ZFPL1, ZGPAT, ZNF184, ZNF202, ZNF222, ZNF284, ZNF300, ZNF365, ZNF395, ZNF74, ZNF804A

Column: 1471-2105-12-S13-S20-S2.xls-Schizophrenia-Gene_Symbol
Caption: “essential” genes, were used as queries to reveal the QQPPI network shown in Figure **2**  Additional file 2Abnormally expressed genes and corresponding probe IDs and P values in t-tests for schizophrenia  Click here for file
Genes (107): AADAC, ABCA2, ACKR1, ACTB, ACTR1A, AKAP1, ALAD, ANKRD6, AOPEP, AP4M1, ARHGDIA, ARHGEF2, ARMC6, ATXN2L, BAK1, BRMS1, C2CD2, CACNA2D1, CAD, CDK10, CDK18, CDT1, CEACAM5, CLCN4, COL9A2, CREM, CX3CR1, DDIT3, DGKG, DLGAP2, DNAJC11, DOLK, DPY19L4, DSTYK, FAM13C, FAM216A, FAM32A, FGF9, FOS, FSCN1, GABARAP, GCM1, GLDC, GNAI2, GYG2, H1-0, HRAS, HSPA4, IDI1, IRGC, JUNB, KIAA0930, KIF17, LLGL1, LMTK2, LPL, LRRFIP1, MARK3, ME1, MMP23B, MRPS12, MYCBP, NAGPA, NBL1, NCAM1, NDRG2, NFRKB, NOS1, NT5C2, OAZ2, OGG1, OR1E1, OXA1L, PABPC4, PAK3, PI4KB, PIK3CD, PLAGL2, PRKN, PTPRD, RAP2C, RPP14, RPS27A, SAT1, SBNO2, SCNN1A, SH3BP5, STX1A, SYNM, TIE1, TOP3A, TPP1, TRIM31, TSC2, TTLL5, UBB, UBC, UPF2, USP2, WIPF2, WRN, WWP1, YJU2B, ZBTB43, ZFPL1, ZNF222, ZNF284

Column: 1471-2105-12-S13-S20-S5.xls-GO_functional_classification-Gene_Group_1
Caption: classified into 13 groups according to their functional annotations as detailed in Additional file **5**  Additional file 5GO functional classification for abnormally expressed genes  Click here for file
Genes (99): AADAC, ACKR1, ACTR1A, ADAM8, ADAMTS3, AOPEP, AP4M1, ARFIP1, BMP1, CACNA1D, CACNA2D1, CALCOCO1, CBFA2T3, CD59, CDK10, CDK18, CEACAM5, CHD2, COL17A1, CX3CR1, DCBLD2, DDIT3, DHX29, DOLK, DSTYK, DYRK2, E2F5, FAU, FES, FLT3, FSCN1, GCM1, GPR143, GPR4, GRM8, HSPA4, HYOU1, ING3, JUNB, KCNV2, KDSR, KIF17, KRT7, LILRA4, LMNB2, LMTK2, LRRFIP1, MAP2K3, MARK3, MAZ, MRPS12, MUSK, NAGPA, NCAM1, OR1E1, PAK3, PARVB, PFKFB3, PI4KB, PIK3CD, PLAGL2, PTPRD, PTPRN, RAD54L2, RASSF9, RNF216, RPL10A, RPL17, RPL18, RPL22, RPS15A, RPS27A, RPS5, SBNO2, SCNN1A, SEC24C, SEMA7A, SLC10A2, SLC12A4, SLC6A11, SMARCC2, ST6GALNAC2, STK17A, SYNGR1, SYNM, TIE1, TM7SF2, TRIM31, TRPV6, TYK2, UBB, UBC, VARS1, WIPF2, WRN, ZBTB43, ZFPL1, ZNF222, ZNF284

Column: 1471-2105-12-S13-S20-S1.xls-Gene_List_by_T_test-Gene_Symbol
Caption: The differential expression of genes in the BA**1**  Additional file 1Abnormally expressed disease genes and functions  Click here for file
Genes (346): AADAC, ABCA2, ACKR1, ACTB, ACTL6B, ACTR1A, ADAM8, ADAMTS3, ADORA2A, AKAP1, ALAD, AMPH, ANGPT1, ANKRD6, ANXA5, AOPEP, AP4M1, APC2, APLP1, APP, ARF3, ARFIP1, ARHGAP33, ARHGAP4, ARHGDIA, ARHGEF1, ARHGEF2, ARL8B, ARMC6, ATP1B1, ATP2B2, ATP9A, ATXN2L, B3GAT1, BAK1, BEX1, BEX4, BMERB1, BMP1, BRMS1, BSCL2, BTD, BTF3, C1orf115, C2CD2, CA11, CABP1, CACNA1D, CACNA2D1, CACNG3, CAD, CALCOCO1, CAMK2N1, CBFA2T3, CCDC92, CCIN, CCK, CCNG1, CCS, CD59, CDK10, CDK18, CDT1, CEACAM5, CEP164, CHD2, CHGA, CLCN4, CLDND1, CLSTN1, COL17A1, COL9A2, CPNE6, CREM, CRKL, CRYAA, CX3CR1, CYP46A1, DCBLD2, DCTN5, DDAH1, DDIT3, DEFA1, DEFA1B, DEFA3, DENND4B, DESI1, DGKG, DGKZ, DHX29, DLGAP2, DMTN, DNAJC11, DNM1, DNM3, DOCK2, DOLK, DPY19L4, DPYSL2, DSTYK, DYRK2, E2F5, EBP, EHD3, EIF4G1, ELAVL4, ENC1, ENSA, EPB41L1, EPB41L3, F12, FAAH, FAM13C, FAM216A, FAM32A, FAU, FES, FGF9, FLT3, FOS, FSCN1, GABARAP, GABBR1, GABBR2, GALE, GAP43, GCM1, GFAP, GIP, GIT2, GLDC, GLE1, GLUL, GNAI2, GNAT1, GNB1, GNG3, GPR143, GPR4, GPSM2, GRM8, GSPT1, GYG2, H1-0, HPCA, HRAS, HSPA4, HYOU1, IDI1, IGF1, IGFBP2, INA, ING3, INPP5F, IRGC, IRS2, ITM2C, JUNB, KCNAB2, KCNJ4, KCNV2, KDSR, KIAA0930, KIF17, KIF1B, KIF5C, KRT7, LECT2, LILRA4, LLGL1, LMNB2, LMO3, LMTK2, LPL, LRRFIP1, MAG, MAP2K3, MAPRE3, MARK3, MAST3, MAZ, MBP, MCAT, ME1, MEF2C, MICAL2, MINDY2, MLLT11, MMP23B, MRPS12, MUSK, MXI1, MYCBP, MYCBP2, NAGPA, NAP1L2, NAP1L3, NBL1, NCALD, NCAM1, NCDN, NDRG2, NDUFA6, NECAB2, NELL2, NF1, NFRKB, NMU, NOS1, NRGN, NT5C2, NUAK1, OAZ2, ODC1, OGG1, OR1E1, OXA1L, PABPC4, PAK3, PARVB, PCDH9, PDE2A, PEA15, PEX11A, PFKFB3, PFN2, PGLYRP1, PHACTR4, PI4KB, PIK3CD, PIP5K1C, PJA2, PLAGL2, PLP1, PNMA2, POU3F2, PPP3CA, PRKAR1B, PRKN, PTPRD, PTPRN, PTPRO, RAC3, RAD54L2, RAP2C, RASSF9, RCAN2, REN, RGS12, RGS4, RNASEH2B, RNF216, RPH3A, RPL10A, RPL17, RPL18, RPL21, RPL22, RPP14, RPS15A, RPS27A, RPS5, RSRC2, RTN1, RTN3, SAT1, SBNO2, SCN3B, SCNN1A, SCRG1, SCRN1, SDC3, SEC24C, SEMA7A, SERPINI1, SH3BP5, SH3GL2, SKP1, SLA, SLC10A2, SLC12A4, SLC12A5, SLC1A3, SLC6A11, SLC9A6, SMARCC2, SNAP25, SNCB, SRRT, ST6GALNAC2, STAT5B, STIP1, STK17A, STMN2, STX1A, STXBP1, SULT4A1, SYK, SYNGR1, SYNGR3, SYNM, SYT1, TCEAL2, THY1, TIE1, TM7SF2, TNNI3, TNPO2, TOP3A, TPP1, TRIM2, TRIM31, TRIP13, TRPV6, TSC2, TSC22D1, TSC22D2, TSPAN7, TSPYL4, TTLL5, TUBB2A, TUBB2B, TULP2, TYK2, UBB, UBC, UBE2B, UCHL1, UCP3, UPF2, USP11, USP2, VAMP2, VARS1, VGF, VPS13D, VSNL1, WIPF2, WRN, WWP1, YJU2B, ZBTB43, ZFPL1, ZNF222, ZNF284, ZNF365

Column: 1471-2105-12-S13-S20-S3.xls-Bipolar_Disorder-Gene_Symbol
Caption: The genes and P values of corresponding probes are listed in Additional file 2, **3**  Additional file 3Abnormally expressed genes and corresponding probe IDs and P values in t-tests for bipolar disorder  Click here for file
Genes (93): ADAM8, ADAMTS3, ANXA5, AP4M1, ARFIP1, ARHGAP33, ARHGAP4, ARHGEF1, ATXN2L, BMP1, BTF3, CA11, CACNA1D, CALCOCO1, CBFA2T3, CCNG1, CCS, CD59, CEP164, CHD2, CPNE6, CRKL, CRYAA, DCBLD2, DCTN5, DENND4B, DHX29, DOCK2, E2F5, EIF4G1, F12, FAAH, FAU, FES, GABARAP, GALE, GIT2, GNAT1, GPR143, GPSM2, GSPT1, HYOU1, ING3, KCNV2, KDSR, KRT7, LMNB2, MAP2K3, MAZ, MCAT, MINDY2, MUSK, NCAM1, NDUFA6, NECAB2, ODC1, PARVB, PFKFB3, PGLYRP1, PHACTR4, POU3F2, PTPRN, RAD54L2, RASSF9, REN, RGS12, RNF216, RPL10A, RPL17, RPL18, RPL21, RPL22, RPS15A, RPS5, RSRC2, SEC24C, SEMA7A, SLC6A11, SMARCC2, SRRT, STIP1, SYK, SYNGR1, TM7SF2, TNNI3, TRIP13, TRPV6, TSC22D2, TYK2, UCP3, VARS1, VGF, VPS13D
